Paper: PMC9576926
Gene lists read by software from the paper's tables and supplementary files (Rummagene). Names were converted to human gene symbols, whatever the organism studied; row order is not kept.

Column: Table4.XLS-Table_S4_Figure4-Unnamed_2
Caption: Click here for additional data file
Genes (25): ACSL4 HSPA5 DPP4 TFRC GLS2 ALOX15 NFE2L2 SAT1 MT1G FANCD2 GPX4 ATL1 ATP5MC3 HSPB1 SLC1A5 FDFT1 CARS1 SLC7A11 NCOA4 LPCAT3 CS RPL8 CDKN1A EMC2 CISD1
